Paper: PMC2714115
Gene lists read by software from the paper's tables and supplementary files (Rummagene). Names were converted to human gene symbols, whatever the organism studied; row order is not kept.

Column: ar2698.nxml--Locus
Caption: have indicated that this genetic component is due to multiple low-penetrance common genetic factors [**1**]  Newly systemic lupus erythematosus-associated loci that were examined with previous evidence of associationITGAMSTAT4C8orf13-BLKTYK2MECP21q25.1BANK1KIAA1542PXKLY9
Genes (7): LY9, ITGAM, PXK, TYK2, BANK1, MECP2, STAT4
